Source: Rummagene, which extracts columns of genes from supplementary tables. Genes are given as human symbols even where the study used another organism, and not in the table's order.

Genes (5): BRAF, NF1, SDHB, PDGFRA, KIT
Column: DataSheet1.xlsx-Table_S1-Unnamed_17
Caption: Click here for additional data file

Genes (8): KRAS, NF1, SDHA, SDHC, BRAF, PDGFRA, SDHB, KIT
Column: DataSheet1.xlsx-Table_S2-Unnamed_1
Caption: Click here for additional data file

Paper: PMC9081536
